Paper: PMC2822948
Gene lists read by software from the paper's tables and supplementary files (Rummagene). Names were converted to human gene symbols, whatever the organism studied; row order is not kept.

Column: 6605519x1.xls-Sheet1-Supplementary_Table_1_Differentially_Regulated_mRNAs_with_TMPRSS2-ERG_fusion
Caption: Click here for additional data file
Genes (48): MUC1 GFI1 THPO CD44 EXT1 KDR PTGS1 TRAF4 TGFBR1 PDGFA WNT2B YES1 FZD7 ARHGDIB ING1 TGFB3 WT1 IFNGR1 CDK7 SHH CDK4 CBL PLAG1 IGF2 SOD1 MSH3 IGF1 FLT4 CEACAM1 ETV1 EPO ERG IGFBP6 PDGFRA PXN ITGB4 EPHB4 E2F3 FGF7 PTEN FGF12 L1CAM FYN FLT1 FGFR4 HDAC1 NOTCH4 MAF

Column: 6605519x3.xls-Sheet1-Supplementary_Table_3_mRNAs_Associated_with_Biochemical_Recurrence
Caption: Click here for additional data file
Genes (21): CDH11 MUC1 EPO FGFR4 TYMS CD44 TGFB3 E2F3 FHIT MAF BIRC3 ERG MMP7 TGFBI ALOX12 SKIL EPHB4 WNT10B CDKN2A TYRO3 LCN2
